Source: Rummagene, which extracts columns of genes from supplementary tables. Genes are given as human symbols even where the study used another organism, and not in the table's order.

Genes (558): ACP1, AIP, AJUBA, AKT1, ANAPC5, ANKRD6, ANKS4B, AP2B1, APBB2, APPBP2, ARF6, ARFGAP2, ARFGAP3, ARFRP1, ARHGAP15, ARHGAP18, ARHGAP19, ARHGAP20, ARHGAP31, ARHGAP8, ARHGDIB, ARHGEF1, ARHGEF11, ARHGEF25, ARHGEF3, ARHGEF6, ARHGEF7, ARL1, ARL13B, ARL14, ARL2, ARL4A, ARL4D, ARL5A, ARL5B, ARL6, ARL8B, ARMC1, ARMC8, ARPC1B, ARRB2, ASH2L, ATG16L1, AURKB, AVEN, AXIN1, AXIN2, BCR, BMPR2, BTBD1, BTBD2, BTRC, CACYBP, CAMK2D, CCN5, CDC20, CDC23, CDC34, CDC40, CDC42, CDC42EP4, CDC42EP5, CDK14, CDK17, CDK18, CDK2, CDK4, CDK6, CDKL1, CGN, CHAF1B, CHEK1, CHN1, CHN2, CHUK, CIAO1, CLASRP, CMTR1, CRIP1, CRIP2, CSNK1A1, CSNK1D, CSNK1E, CSNK2A2, CSNK2B, CSRP1, CSRP2, CSRP3, CSTF1, CTNNB1, CTNNBIP1, CUL1, CUL2, CUL4B, CUL5, CXXC1, CYTH2, CYTH3, DAB1, DAB2, DAP3, DAPK2, DCAF12, DCAF6, DCAF7, DIABLO, DLG5, DNAJC7, DNM2, DPF2, DUSP10, DUSP12, DUSP14, DUSP18, DUSP26, DUSP3, DUSP6, DVL1, DVL2, DVL3, ECSIT, EFNA1, EFNA4, EIF2AK1, EIF2AK4, EIF3I, EIF3L, EIF4G3, ELAVL1, ELP3, EMC2, ENC1, EPHA1, EPS8, EPS8L1, ERCC8, ETV6, FAU, FBXL12, FBXL20, FBXO24, FBXO3, FBXO30, FBXO34, FBXO44, FBXW5, FCHO1, FGD6, FHL1, FHL2, FHL5, FKBP11, FKBP1A, FKBP1B, FKBP3, FKBP4, FOXH1, FRAT1, FRAT2, FYN, FZD7, GAR1, GAS7, GIPC1, GIPC2, GIT2, GLRX3, GMCL1, GNA13, GNAI2, GNAI3, GNB1L, GNB2, GNB3, GNG11, GNG12, GNG13, GNG2, GNG3, GNGT1, GNGT2, GNPNAT1, GOPC, GPSM2, GRAP, GRIP1, GSC, GSK3A, GSK3B, GTF3C2, GUK1, GULP1, HCN1, HDGF, HDGFL3, HSPBP1, HTRA2, IFT27, IFT70A, IKBKB, IKBKE, ILKAP, ING2, ING3, ING4, INPP5B, INTS12, IRAK2, IRF3, IRF7, IRF8, ITK, IVNS1ABP, KATNB1, KBTBD4, KEAP1, KIF2A, KLC1, KLC4, KLHL1, KLHL13, KLHL24, KLHL28, KLHL40, KLHL7, KMT2E, KPNA2, KRT1, KRT10, LDB3, LEF1, LHX9, LIMS1, LIN7B, LIN7C, LMCD1, LMO2, LONRF3, LZTR1, MAGI2, MAP2K3, MAP3K7, MAP4K5, MARCKSL1, MATK, MEF2C, MELK, MEX3B, MKNK1, MKNK2, MPP2, MYNN, MYO3A, NAA10, NAA16, NAA50, NACC1, NAT8, NAT9, NCK2, NCOA2, NEBL, NEDD1, NEK6, NEK8, NHERF2, NKD1, NKD2, NKIRAS1, NKIRAS2, NOXO1, NRAS, NSFL1C, NUAK2, NUMB, NUP37, OASL, OCLN, ODAD4, OGT, OSBPL10, OSBPL3, OSTF1, OXSR1, PACSIN3, PAK1, PAK1IP1, PARD3B, PARD6A, PBK, PCP2, PDLIM3, PDLIM5, PDLIM7, PDZD11, PDZK1, PEX5L, PEX7, PHF19, PHF23, PIAS1, PIAS2, PIAS4, PIK3R1, PIK3R2, PIN1, PKP2, PLEK, PLEK2, PLEKHA2, PLEKHB1, PLEKHJ1, PLEKHO1, PLK4, PLRG1, POC1A, PPFIA4, PPID, PPM1A, PPM1B, PPP1CA, PPP1CB, PPP1CC, PPP2CA, PPP2CB, PPP2R1B, PPP2R2B, PPP2R2D, PPP2R5A, PPP2R5B, PPP2R5C, PPP2R5D, PPP3CC, PPP6C, PREB, PREX2, PRKACA, PRKCI, PRPF4, PSMD4, PSMD9, PTEN, PTPN1, PTPN6, PWP1, PYGO1, RAB11A, RAB13, RAB14, RAB17, RAB22A, RAB23, RAB25, RAB28, RAB2B, RAB30, RAB33B, RAB34, RAB38, RAB39B, RAB3B, RAB3C, RAB5A, RAB6B, RAB8A, RAB9A, RAC1, RAC2, RACK1, RAD23A, RAE1, RALB, RALGPS1, RALGPS2, RAN, RAP2A, RAP2B, RAPSN, RASA4, RASD2, RASL12, RBBP4, RCBTB2, REEP6, RGL3, RGS12, RGS19, RGS3, RHEBL1, RHOA, RHOBTB1, RHOD, RHOG, RHOH, RHOJ, RHPN2, RIPK2, RIT1, RLIM, RND3, RNF130, RNF138, RNF14, RNF141, RNF146, RNF2, RNF5, RRAS2, RRH, RRP9, RSPH14, RTKN, SAMD8, SAMSN1, SAR1B, SASH3, SAT1, SAT2, SDCBP, SEC13, SENP2, SETD2, SF3A1, SH2B2, SH2D4A, SH2D6, SH3GL3, SH3KBP1, SIAH1, SIAH2, SKAP2, SKIC8, SKP1, SLA2, SMAD1, SMAD2, SMAD3, SMAD4, SMAD5, SMAD6, SMAD7, SMAP1, SMU1, SMURF1, SMURF2, SNRNP40, SNRPN, SNTG1, SOCS6, SORBS3, SPAG6, SPOP, SQSTM1, SRGAP1, SRSF4, SRSF5, ST13, STAT1, STIP1, STK11, STK33, STK35, STRADA, STRAP, STUB1, STX8, STYX, STYXL1, SUMO1, SWAP70, SYNJ2BP, TAX1BP3, TBL1X, TBL2, TCF3, TCF7, TGFBR1, TGFBRAP1, TLK2, TP53, TP53BP1, TP73, TRIM13, TRIM35, TRIM5, TRIP6, TSSK1B, TSSK2, TSSK3, TSSK4, TTC1, TTC17, TTC19, TTC27, TTC28, TTC33, TTC9C, TTPAL, UBA52, UBAP1, UBC, UBD, UBE2B, UBE2C, UBE2D2, UBE2E3, UBE2F, UBE2G1, UBE2G2, UBE2I, UBE2J1, UBE2J2, UBE2K, UBE2L3, UBE2L6, UBE2M, UBE2N, UBE2R2, UBE2S, UBE2T, UBE2W, UBE2Z, UBL4B, UBQLN1, UBTF, UBXN8, UHMK1, ULK4, UNKL, USP14, USP15, USP16, USP21, USP39, USP45, USP50, VCL, VEPH1, VRK2, WDFY1, WDR13, WDR18, WDR20, WDR33, WDR55, WDSUB1, WEE1, WRAP73, WSB1, WWOX, WWP2, WWTR1, ZBTB20, ZBTB35, ZBTB43, ZBTB46, ZBTB8A, ZFYVE9
Column: msb200972-s4.xls-Sheet1-Unnamed_5; msb200972-s2.xls-Sheet1-Unnamed_5
Caption: Combined Pathway Scores (CPS)

Genes (219): AKT1, ANKRD6, ARFGAP2, ARFGAP3, ARHGAP15, ARHGAP18, ARHGAP31, ARHGEF3, ARHGEF6, ARL4D, ARMC1, ASH2L, AURKB, AVEN, AXIN1, AXIN2, BMPR2, BTBD2, BTRC, CACYBP, CCN5, CDC20, CDC40, CDC42EP4, CDC42EP5, CDK18, CDK4, CDKL1, CGN, CHAF1B, CHEK1, CHN2, CLASRP, CMTR1, CSNK1A1, CSNK1D, CSNK1E, CSNK2A2, CSNK2B, CSRP2, CSRP3, CTNNB1, CTNNBIP1, CUL1, CXXC1, CYTH3, DAB1, DIABLO, DPF2, DUSP3, DVL1, DVL2, DVL3, EIF2AK1, EIF4G3, FBXL12, FBXO24, FBXO34, FBXW5, FHL1, FKBP1A, FKBP3, FKBP4, FRAT1, FRAT2, FZD7, GAR1, GAS7, GIPC2, GIT2, GLRX3, GNAI2, GNB1L, GNB3, GNG11, GRAP, GRIP1, GSK3A, GSK3B, GTF3C2, GULP1, HSPBP1, IFT70A, ILKAP, ING2, INTS12, IRAK2, KATNB1, KBTBD4, KEAP1, KLHL24, KLHL28, KLHL40, KRT10, LEF1, LIN7B, LZTR1, MAP2K3, MARCKSL1, MEF2C, MEX3B, MKNK1, MKNK2, NAA16, NAA50, NACC1, NAT8, NEBL, NEK8, NHERF2, NKD1, NKIRAS2, NUAK2, NUMB, NUP37, OSTF1, PAK1IP1, PARD3B, PARD6A, PDLIM5, PDZD11, PDZK1, PEX5L, PHF19, PHF23, PLEKHA2, PLEKHB1, PLEKHO1, PLK4, PLRG1, PPFIA4, PPP2R1B, PPP2R2D, PPP2R5A, PPP6C, PRKACA, PSMD9, PTEN, RAB14, RAB23, RAB25, RAB33B, RAB34, RAB3C, RAB9A, RAC1, RAC2, RAD23A, RAE1, RALB, RALGPS2, RAN, RAPSN, RASL12, RGL3, RGS12, RGS3, RHEBL1, RHOA, RHOG, RHOH, RIPK2, RLIM, RNF130, RNF138, RNF2, RRAS2, RRP9, RTKN, SAR1B, SAT2, SENP2, SH2B2, SH2D4A, SH3KBP1, SIAH1, SIAH2, SKP1, SLA2, SMAP1, SPAG6, STK11, STRADA, STRAP, STYX, STYXL1, TBL1X, TCF7, TLK2, TP53BP1, TRIM13, TRIM35, TRIM5, TSSK2, TSSK3, TTC27, TTC33, TTC9C, TTPAL, UBAP1, UBC, UBE2J2, UBE2L3, UBE2L6, UBE2T, UBE2W, UBE2Z, UBL4B, UHMK1, UNKL, USP14, USP16, USP50, VEPH1, VRK2, WDFY1, WWP2, ZBTB35, ZFYVE9
Column: msb200972-s3.xls-Sheet1-Unnamed_5
Caption: Positive and negative groups

Paper: PMC2779086
